Source: Rummagene, which extracts columns of genes from supplementary tables. Genes are given as human symbols even where the study used another organism, and not in the table's order.

Genes (24): SLC4A1, JUP, PSMD3, ABCA9, LGALS7, RCOR2, PSMB3, KRT17, ID1, KRT23, AGRP, THBS4, PPP1R1B, ERBB2, MIEN1, TCAP, GSDMB, SFMBT2, DLG2, TOP2A, PGAP3, DEFB106A, OR5T1, GRB7
Column: pone.0090133.s001.docx-2-SYMBOL
Caption: **File S1**  1. Patient characteristics of study cohorts at each step (Table S1). a. Table S1. Patients characteristics. 2. Clinical and pathological characteristics of cases examined at each phase. 3. Detailed description of the discovery step using WG-DASL assay (step 1). a. Figure S1. QA of WG-DASL data. b. Table S2. Comparison of FISH and IHC results for HER2 status in gastric cancer in Step 1. c. Table S3. List of probes that are differentially expressed between HER2-positive and HER2- negative patient groups in Step 1. d. Table S4. List of all probes with univariate p-values<0.01 in Step 1. e. Figure S2. Gradient Lasso algorithm. f. Table S5. List of 26 probes included in the prediction model fitted by the whole data set (n = 432). g. Table S6. Multivariate Cox regression analysis results in gene discovery set (n = 432). 4. Design of focused gene expression assay using nCounter platform. a. Table S7. List of reference genes for nCounter assay. b. Figure S3. Correlation between hazard ratios of prognostic genes based on quantile normalization and self-normalization using WG-DASL assay. 5. nCounter assay and quality control. 6. Selection of cut-off for Gastric Cancer Prognostic Score (GCPS(Figure S4, S5, & S6). a. Figure S4. DFS according to each quartiles of GCPS-g1. b. Figure S5. Cut-point analysis for GCPS-g1. c. Figure S6. DFS according to optimized cut-point of GCPS-g1. 6. Distribution of GCPS between discovery set and validation set. a. Figure S7. Distribution of GCPS-g1 within the discovery and validation set. b. Figure S8. GCPS: intestinal vs diffuse type. 7. Testing of clinical utility of GCPS-g2 in patients treated with surgery only. a. Figure S9. DFS of stage II patients treated with chemoradiotherapy based on quartile of GCPS-g2. b. Figure S10. DFS of stage II patients treated with surgery alone based on quartile of GCPS-g2. c. Figure S11. Expression of adverse prognostic genes included in Gastric Cancer Prognostic Score according to tissue compartments (tumor versus stroma). Normalized expression levels are shown. d. Table S8. List of nCounter probes included in GCPS-g2. 8. Gastric cancer validation study protocol. a. Figure S12. Gastric cancer validation study protocol.(DOCX)  Click here for additional data file

Genes (348): EPS15L1, TMEM205, COL10A1, PTCH1, NIN, EPHA3, CDX2, NRXN2, LEPR, WDR4, CLCA1, FZD8, RAB6B, DACT1, DENND11, ADISSP, ACBD5, H4C13, PRAP1, MEX3B, H1-5, ANTXR1, BRI3BP, AEBP1, MT1G, BCL11B, RPL13, WDHD1, SLC25A26, PITPNC1, DPP9, TMPO, MGP, ADAMTSL2, USP42, TCF23, H2AC14, DEPDC1B, IL33R, TGFB3, S1PR5, KRT20, DPP6, POC1A, ACER2, AEBP2, CST2, ANK3, MERTK, TIMP1, CDK20, SLC6A6, NOX4, ARMH3, MBP, UCHL1, MAGOHB, CPS1, TNRC6B, ETFB, RTL8C, BBS1, FNDC1, GPNMB, HADHA, SCN2A, ARL10, BTNL3, PRR5, CLDN15, CDO1, PLEKHG2, OLR1, PCDHGA8, PDE10A, EVA1B, CDC42SE2, HEYL, OAZ1, ODC1, NPAS1, EXO1, CLIP4, PARD3B, RNF152, FASN, BGN, SLC7A8, PSME2, ARHGAP11B, IGFBP7, FABP6, FAP, FNDC5, PIEZO1, ANXA8L1, OCIAD2, TAFA5, CD207, ESM1, H2AC4, ITLN2, LSM5, PRICKLE1, RNF135, PREX2, SAMD3, CASP8, RNF44, MISP, H2BC3, REG3A, EFHD1, MCTP2, H1-3, GPC3, BOC, PODN, SOD1, ZMYM5, SPARC, CES2, DECR1, WWTR1, ZNF101, NOL12, PIM2, ABCC5, CITED4, GPBAR1, ZFAND5, COL11A1, MYOZ3, MUTYH, FAM124B, SLC1A3, MATN3, ARHGAP10, RBP2, GRIA3, RARB, MAF, HIP1, RRM2, CP, SCARF2, CLCC1, UBE2M, SKP1, RRAD, RAB34, SNRPD1, APOD, OMD, NOP14, SIRT6, PLCB3, NOP56, ACOT11, ATP5MC1, SLC25A10, RNF34, COMP, LMO3, KCTD12, PLK1, NAT2, MAPK10, LOXL1, UACA, TRIM25, SH3PXD2A, EPB41, GMNN, CAMK2D, FYTTD1, CCL25, ELN, HOXB2, NCAM1, ALDOB, IRAK3, DNASE1, REPS2, RNF186, TSG101, CEP57L1, THBS4, ATP5ME, KRT6C, NELFE, NISCH, PHYHIPL, ALAS1, USP2, NMUR1, RPL9, ZBED5, MTTP, ZNF586, MEOX2, EEIG1, TRABD, KCNH1, TBX10, TMEM156, MMP15, MME, HROB, GUCY1A2, HLA-DRB3, SF1, MAFF, CDC25A, F13A1, CKS2, EMC6, PDCL3, CNN2, PTK2B, CPTP, TTLL5, PLCG1, WDR74, COX18, SET, COL8A1, C1orf198, HNRNPH3, ISLR2, VSIG8, PHLDA2, PAX6, H4C1, SHBG, PLXNA1, TRIM13, IL17D, TTC36, OLFML2B, RGS4, RPL18A, MAN1C1, TXN, CKMT1B, GSTZ1, ST8SIA4, PDF, TGIF2, FMO2, TMEM120B, H3C4, HOPX, MADCAM1, KCNIP1, CARD9, OSBPL10, DDX59, TRIM32, SULF1, MPP3, LGALSL, OTUB1, U2AF1, FOXS1, TMTC1, NUMA1, AGK, APOA4, SMIM19, LAX1, TMEM106C, LAMP5, HSPE1, ADAD2, KTN1, FRMD6, IGFBP3, L3MBTL3, ZMAT1, CYGB, MRPS9, HAMP, NAGS, CLYBL, RUNX1T1, PGPEP1, NAPRT, ADGRG7, AHI1, ACSL5, MAP2, CD93, AKR7A2, GAS6, ASB7, ISLR, C3, MAFB, ENTPD7, TFB2M, GRIN1, FBXO7, APOBEC3H, MNX1, CDH11, H3C8, SIK2, CHP2, NT5C, FBLN5, H2AC12, RASL11B, IKBIP, SFRP2, TNN, SCRG1, KHK, ZSCAN18, ZNF287, ACOT7, MTERF2, P2RY11, ASPN, EFEMP1, PGAM1, NR1I2, RUFY3, ATG5, PPP1R3C, CPE, PRR14, SERPINB6, TMEM119, ID1, MAP3K6, TEDC1, PIK3CA, SEPTIN5, PDE1A, CHRNA10, MBIP, ACACA, DAND5, MLEC, SFRP5, CD7, MARCHF1
Column: pone.0090133.s001.docx-3-SYMBOL

Genes (26): PCDHGA8, LGALSL, FOXS1, CST2, FMO2, RPL9, RNF152, ISLR2, H2AC14, REG3A, COL10A1, MAF, ALAS1, ZBED5, CASP8, CPS1, BCL11B, GPBAR1, DPP6, LAMP5, UCHL1, GPNMB, CLYBL, THBS4, ARL10, MADCAM1
Column: pone.0090133.s001.docx-4-SYMBOL

Genes (48): NAT14, LACC1, SUMO1, PTN, PHF20L1, HSFX1, MADD, C1RL, TERF2IP, ERMP1, MTR, TMBIM1, C11orf24, ASPH, NBPF15, RCSD1, LMAN2, ILF3, PRKAA1, AFF4, ANKRD36B, RAP2C, SREK1, GIMAP8, RAB24, PPIA, PTK7, CHPT1, GSE1, SYNM, COPS8, USF2, ERGIC1, ING4, CRY2, MAPKAPK2, TBC1D9B, GLRX, MUS81, ZNF146, MID1, CLIC2, TADA3, FOXO4, ABHD2, ARMC1, ZNF33A, AKAP17A
Column: pone.0090133.s001.docx-6-Name

Genes (9): GRM6, CSK, GALR1, INSR, LYN, FZD9, ADGRL1, ADRA2C, MRGPRX3
Column: pone.0090133.s001.docx-7-Gene_Symbol

Paper: PMC3943911
